Paper: PMC9683789 (part 1 of 4)
Source: Rummagene, which extracts columns of genes from supplementary tables. Genes are given as human symbols even where the study used another organism, and not in the table's order.

Column: elife-77285-supp1.xlsx-1a-Ensembl_ID
Caption: total of 2156 protein-coding genes were significantly (Bonferroni-adjusted p value ≤0.05) associated with eBMD (**Supplementary file 1a**)  Supplementary data files associated with this manuscript.(a) 2156 protein-coding genes that are significant by S-MultiXcan transcriptome-wide association study (TWAS) analysis (Bonferroni p value ≤0.05). Columns are Ensembl ID, gene name, the nominal S-MultiXcan p value, the number of tissues available to S-MultiXcan, the number of independent components of variation among the tissues, and the Bonferroni-adjusted p value. (b) 1182 protein-coding genes that are significant in the fastEnloc colocalization analysis (regional colocalization probability [RCP] ≥0.1). Columns are Ensembl ID, signal cluster name from the expression quantitative trait loci (eQTL) analysis, the gene name, the RCP, and the colocalizing Genotype-Tissue Expression (GTEx) tissue. (c) The 512 protein-coding genes that are significant by both TWAS and colocalization (Bonferroni p value ≤0.05 and RCP ≥0.1). Columns are Ensembl ID, signal cluster name from the eQTL analysis, gene name, the RCP, the colocalizing GTEx tissue, the nominal S-MultiXcan p value, and the Bonferroni-adjusted p value. (d) Number of the 512 significantly colocalizing genes per GTEx tissue. Columns are the GTEx tissue and the number of unique colocalizing eQTL in the relevant tissue. (e) The ‘known bone gene’ list. Columns are gene name and Ensembl ID. (f) The 66 genes that are significant by both TWAS and colocalization (Bonferroni p value ≤0.05 and RCP ≥0.1), and are also members of the ‘known bone gene’ list. Columns are gene name and Ensembl ID. (g) Gene Ontology (GO) enrichments for the 512 protein-coding genes that are significant by both TWAS and colocalization (Bonferroni p value ≤0.05 and RCP ≥0.1). Only GO enrichments with a p value ≤0.05 are included. Columns are the GO IDs, GO terms, p values, the GO subontology (BP – Biological Process, CC – Cellular Component, MF – Molecular Function), and the Ensembl IDs for the genes that are members of the GO ontology. p values were calculated using a one-sided Fisher’s exact test, and were not adjusted for multiple comparisons. (h) The 863 genes closest to estimated bone mineral density (eBMD) genome-wide association study (GWAS) associations. These data were obtained from Morris et al., 2019. (i) 137 novel putatively causal BMD genes, after increasing RCP ≥0.5, and removing genes that were members of the ‘known bone gene’ list and genes with a nominal (p ≤ 0.05) alteration in BMD as determined by the International Mouse Phenotype Consortium (IMPC). Columns are Gene name, Ensembl ID, colocalization RCP, the tissue with the highest RCP, the S-Multixcan Bonferroni-adjusted p value, and the number of tissues that were significantly colocalizing. Note that TLN2 appears twice due to having the same RCP in two tissues. (j) Results of the differential expression analysis performed on RNA isolated from vertebrae. The analysis r [...]
Genes (2151): VARS1 DGKZ CFAP157 PXMP4 H2BC18 EFNA1 DSCC1 NEK3 PMM1 NEGR1 PRPF40A GAK LRRC55 CYB5B CYB5D2 C1orf146 CCR9 L3MBTL2 SPIRE2 C8orf74 DYNC1I1 DNAJC4 BOC TNKS PINX1 KIAA1614 UQCRQ BRCA1 MECOM SEMA4B BCKDHB SRGAP1 ATRIP BTG1 HOXD3 EIF3D CCDC134 NDUFS8 SFMBT1 PTX3 COX14 EMP1 CRIP1 CISD3 PDE4A EXOC3L1 DENR SEM1 POLR2E ITPR1 SOWAHA RAC3 ZNF341 CHRNB1 DHDDS SNX11 PTGES3 MYLK2 ERG SAV1 NPAS4 CDYL2 GSS EXOSC5 H1-7 XKR6 VNN1 QPCT NLRX1 RSPO3 PRSS8 STAT5B NPR2 WARS2 TREH LTO1 ADH1B TSPYL6 EP300 ATR PPARG CRYGN ABCB9 IGF1 RHBDF1 KANK2 ABCB8 GPR75 GLT8D1 EIF5 FOXC2 ACTR2 DDA1 ZDHHC1 ALDH3B1 MPP3 SGSM3 STXBP1 FBXL8 TIGD7 DPEP1 NCKAP5L NFATC3 HSPA4 TMEM170A TFCP2 SNIP1 PGA3 CES2 LLPH FTO PRAG1 HPS6 TTC28 TBX4 ZKSCAN8 GLI3 CAVIN1 TIGD6 ZNF641 HOXD11 ZBTB2 ACTN3 L3HYPDH PBRM1 PLEKHH3 FAM180B FRMD8 ZNF593OS L3MBTL3 FAM89B UQCC3 VASP EMC2 ANKRD45 BMPR1A ACSS2 TRPS1 PITPNM2 LYPLAL1 FOXO1 PLEKHH2 TEX12 RRAD THAP11 PPP1R9B C11orf58 EEF1AKMT2 LSM12 MPP7 ARFGAP2 GDPGP1 AGRP CBY1 PRXL2A PTPMT1 PRKAR2A LOC122455340 DOCK9 MAP4K5 SPON2 FBP2 C22orf31 SLC27A6 COPZ2 OTUD4 ENO1 MOV10 CLMP AFF1 MLPH FBLN7 EPDR1 RPS6KL1 FOS PFKM ZSCAN31 KIF1B LST1 PTHLH TNFRSF11A RPL7A TESMIN HOXC11 PDLIM5 AGAP3 SELENOO MAN2B1 CYP51A1 NHERF2 CALCRL SLC9A5 GPN2 NPFF SOX6 LRRC8D LRRC37A2 NKAPL EML3 C14orf39 PRORP RELCH PRDX5 YLPM1 MTMR3 TMEM9B DLG1 TCF25 ST13 ARL17A DNAJC15 PPARD BNC2 F2 TOMM22 CAPZA1 PDE6H TMEM171 RGS9 MELTF ARL6IP4 ZZEF1 CCNO ARIH2 TSR1 MS4A7 AKAP12 ANK3 TMEM135 GHR HSD17B6 UBTF CDK15 MARK3 AZU1 ZNRD2 SLC50A1 LITAF PGF FOXK2 MEPE CCND2 EGLN3 CD44 PSMA6 DNAH2 SLC7A9 KCNIP2 AMBRA1 NCAPG SNU13 CCNL2 C3orf62 SART1 ANAPC10 FBXO30 ABI1 FBN2 SOCS1 KIAA0408 EEF2K SPRED2 PLCB3 NEBL PRDX2 AMT EIF2B2 SMAD5 PCYT2 MARCO USP8 DLG4 GOLPH3L SRP19 NAB1 TSC22D2 RFXAP SVEP1 UQCRC1 ZSCAN16 ACYP2 ZFP36L2 ANKS1A SWAP70 MSMO1 CLCNKA CDH1 TMEM89 MTOR THBS3 EI24 BAMBI MAPK12 COL11A1 ZNF366 MGMT CCDC152 MANBA ALOX15B MACO1 PPP6R3 MCIDAS CEP89 ELP1 N4BP2L2 SCMH1 LLGL2 MPDU1 USP50 CEBPD PUSL1 VPS25 PRSS53 NKX1-1 SRCAP MAL2 PLXDC2 FAF1 DENND4A CBX6 KRTCAP2 TNPO1 ERC1 TET2 AOPEP CNTLN VASN PDP2 SV2A CHMP1A FBXL22 GORAB SMAD9 ZNF283 DMC1 B4GALNT3 DNAJC11 ERCC1 CYTH1 HOXA6 CACNB3 PPP1R13B YRDC EVI5 CABLES1 NEK6 NPTXR ESR1 TGFB1 PMFBP1 CEP95 PTCH1 WDR88 FBLN5 RGS11 CXCR6 TBC1D10A SSH2 HM13 TNFAIP1 ATF1 METTL2A BDNF AKIP1 INTS5 ANAPC1 HMGCLL1 B3GALT6 CDH11 CRB1 CLIP2 GLMN DOP1A FZD2 RERE GPR137 TACC2 TRNP1 DDI2 SRRT SEMA3A DEFB124 HLX SLC25A45 MOSMO ERVW-1 MC5R RPS20 MON1A NQO1 LYPD5 MAT1A ARF3 ATP6V1A SLC2A4 CBL S100B WDR74 SLC10A6 MICALL1 KLF1 BMP5 WDR43 FLNB TSPAN14 RSPO2 DIRAS3 HABP2 PCOLCE2 MTRFR HOXB5 GSDMC NUFIP2 RSAD1 FOXRED2 AP3D1 GBA1 ZBTB4 RAB23 CAMKMT PRRX1 SLC45A1 AGBL2 ERO1A CTBP1 EXOG RMND1 POLDIP2 QNG1 STK32C CHD3 TCIRG1 GLS SACK1C ZGPAT RAB3GAP2 HINT3 ACBD4 SDR9C7 WDFY2 NDUFAF7 EFCAB5 TLN2 LRRC25 CELA3B STK17B COL1A1 NSMCE4A EIF5B HOXD9 RP1L1 GIGYF2 JOSD1 SLC11A2 IGHMBP2 CBFB GTF2IRD1 MED13L CIB1 CAMSAP2 ZNF169 FOSL2 BRD1 PLEKHN1 ITGA9 ZBED4 PTPN13 EIF2S2 CCDC184 PIGN NUDC RPS10 ITIH4 SUMF1 ANKRD13B PLS1 EXOSC10 NBEAL1 LIN7C GSG1 TLK2 ANKRD11 DEF6 C1orf105 UBA7 BTN3A1 CDKN2C B3GAT3 TTLL13 ADRA2B AURKAIP1 CATSPERZ AP4E1 USP17L2 ERI1 MDK C10orf67 ITGA2 PSRC1 MED22 TMEM82 AFF4 SSR1 TAF2 MADD OGFOD2 RASL10A APOC3 BMP6 MTCL3 HSPG2 INTS14 PIP4K2B PLEKHM2 EBF3 PPFIA1 E2F4 PKD2 ESPL1 MYO1A PTPN23 PPP1R3B PHLDB1 SULT1B1 CHD4 GLDN PITX1 GRB2 LIN28B CYP21A2 NKX6-2 BMPR2 NECAB3 GTF2B CENPX POLR1G VDR SAMD11 FZD4 EPHA4 KLHDC8B CIMIP6 CAMP CTPS1 PRSS16 PCNP PPP2CA EMILIN3 SIX1 IGFBP5 CDKN3 SLC5A11 JAKMIP3 ACKR5 DNASE1L2 PNPO SLC15A1 HYAL2 TRIM27 XRN1 HOXC4 CBX1 MRPS28 PLPPR3 ACHE PTPDC1 FAM111B AKAP5 CYLD MUC3A SCUBE2 CCDC150 ZKSCAN3 KMT2D LIME1 EBPL BORCS6 TRIM46 PLXNB2 CTSA DEFA4 ATG13 PTPN1 PRPH LRRC59 ITGA4 ZNF469 GPR19 SLC1A3 FGF1 TMEM50A IQGAP1 MAST3 DAND5 HS6ST1 SPAG8 GPD1 MBNL1 SOX15 SPTBN2 PLEKHG5 PDS5B COPS3 WDR86 RGS9BP MAP1LC3A ZNF10 OR9G4 USP3 WIF1 COASY CDKN1B TXLNB DLX6 DBN1 EMID1 HCN2 ICA1L SKA2 CCND1 SPACDR ARL6IP1 BOLA1 SMAD3 STX4 GAL ACYP1 RSL1D1 PRSS3 C4orf36 TRIM26 EEF2 RWDD2A RBM4 ZNF778 MEPCE WDR6 UBE3D NCKIPSD ASB8 MAST1 FKBP2 RTN4RL1 CACNB2 PSEN2 POLR2B C11orf68 GJC1 MAP3K11 CORO6 ZNF608 H2AC6 RMI1 PRUNE1 CWC25 SLC5A3 AFDN NEURL2 MBL2 TGFA GPBAR1 MAFF SMG6 SACK1B FER1L5 DHX29 TANC1 ARID5B VEGFB PAFAH1B1 ROM1 SH2D3C ZNF629 TRAM1 PROCR GPX8 ZNF324 SLC48A1 ZNF891 RAB11FIP3 ZSCAN26 PYY CDK2AP1 PPP1R36 DIP2B TMUB2 IHO1 SUPT3H DRC4 TCTN1 GPAT2 TNFSF11 PRIM2 MPG SEMA3F RUNDC1 CDHR4 MGP ANKRD12 RSRC1 SPEN AP5B1 CHD9 HFE MERTK DHRS12 SCNN1G PHF13 FXYD4 SNAI1 ST7L LTBP3 FAM53B UBE2L6 AKR1C3 DFFA NUTM2F DAB2 SP7 C2orf76 SPEM2 SPIN1 C6orf58 SMURF1 IL18 ARF4 TRABD ZBTB12 NAA38 NME4 ORAI3 LGALS9B SRM PKN2 ETFA C1orf115 LRRC2 ZNF638 PKDREJ BSN PHF21A MAPK11 JAZF1 LHX9 CCDC66 PWWP2B PPM1N TCF7L2 ABHD14A PAPSS2 ZBTB48 PHKG2 NT5C2 IRF2BP2 CD68 RNF215 BCL2 EEF1G NDUFS3 C1orf122 CLIC4 TSEN54 DBI CYBRD1 ITPKB PLB1 ARRDC2 SPATA20 ZSCAN23 ZCWPW1 STKLD1 TTC16 PSKH1 PSMC3IP FAM86B2 DUSP6 NRIP3 PFDN5 PGAP6 CCR1 CGAS NOL3 VWA8 PCNT PCNX3 SFRP2 KYAT3 DYNLT5 DAG1 C2 CYP4F2 MOG SMC1B GRK5 CASTOR1 SRL BCL2L15 TRIM59 LRRC71 TCF4 SLC17A2 UBIAD1 CDPF1 PPP6R2 PIGU STK10 PGBD1 CDC42BPA CCDC92 IPPK NXN SLC27A5 FAM86B1 DPH1 ZNF774 PPA2 CYP3A7 BICC1 GGT7 SNAP47 ZFYVE21 TMEM106C ARHGAP1 H2AC11 GAS1 PRR15L RPS6KA5 PLEKHA1 CTSB HSD17B1 ANKRD54 FAM234A UROC1 MEOX1 SLC43A3 CCDC71 TMEM278 SHROOM1 RNPS1 RIPK3 DCLRE1B IDUA ANKRD44 TUBB3 MCHR1 GTPBP1 TMEM263 SGSM2 R3HDM4 HSF2 RTP3 FLOT1 PILRB PKD1 TOB2 TPPP3 RHOC MRC2 WDR12 ACAP3 HAO2 DYDC2 ULBP2 KIF18B SPTBN1 PEX1 DDB1 PRR14 WNT7B CHPF2 RBM5 FPGS TUBG1 TMEM225B TMEM121 ID1 HDAC5 NT5DC3 SLMAP CDK5RAP3 PC CTNND1 ZNF484 GPR141 CCDC91 SYMPK FRZB DUS2 RAB11A RNF146 GREM2 LYLDT1 BAZ1A CSNK1G3 TRIM10 OR2H2 RELA AK1 FOXO6 COLEC10 KDF1 ZNF423 LRP4 BCO2 ARHGAP25 UNC93B1 PLCB1 TRIM15 PSME4 ARHGEF3 OR10AD1 FAM227A CRHR2 LRRC8C SCYL1 DGCR2 SMC3 NMT1 BARX1 TMEM97 ITCH NCAM1 ZDHHC5 SMIM32 OXCT1 CREB5 SNX15 SLC4A4 VPS9D1 DDX18 RGP1 IQCH TGFBI NFE2L1 TMEM213 CERS5 PRDM6 FSCN2 MIMS1 BSG CCDC107 UQCR10 BTBD16 H2BC6 CELF1 SLC17A4 SCD GMDS TFPI CLDN23 HNRNPM H2BC12 COL14A1 CEP85L MFHAS1 FAR2 SENP3 PHAF1 SOST MATCAP1 CDKN1A MYCBPAP LRP3 ZC3H6 GNRH1 H2AC21 CHADL SETD2 VKORC1 ATXN3 CHD6 LARP4 ATG9B H1-5 EYA4 SLC35G5 CPLX1 ZNF318 GPATCH1 CTF1 TMBIM1 POLR2F KMT5A XPC IRS1 MRPL21 CFAP97D1 PCGF2 MUC1 GTF2IRD2 SLC12A4 NOC2L KLC1 IARS2 FAT1 PTRH1 WLS NEK9 ART4 LRRC45 PNKD TXN2 MSRA ADCY4 AKAP11 PLTP CPSF4 SPAG9 APCDD1 RBM6 RNASEH2A ZNF575 CIAO1 IFRD2 TMEM151A HPCAL4 ARID3A CAPZB LCORL SLX9 LRRC8B SLC38A9 CACFD1 ADAP2 EDC4 ACTG2 ZBTB38 ZKSCAN4 INKA1 KLHL18 MFSD6 RETREG3 VAT1 FHL3 NEIL2 PPP1R14B EYA2 DENND2B FAM120AOS SLC35G6 ZCCHC2 MUSTN1 FHOD1 ZNF408 SBNO2 RBM48 KCTD19 MS4A14 PGD CNKSR1 SPP1 OLFML3 KLF12 HNRNPA1L2 POMC CCNT1 ARHGAP18 CSTF3 CHAD PRG2 PRSS51 BAHCC1 TNFRSF17 TNFRSF11B DDR1 USP4 HOXC9 SLC22A10 MSH6 CCKAR LIF ABCC10 FOXP4 MS4A4E EPHB4 WNT3 ZC3H11B TMED10 BTN1A1 TRIOBP SAC3D1 PTPN7 ZHX3 ASIP H2BC1 MRPS6 FZD5 PDE8A ATP2B1 USF3 HIBADH SUPT6H SPDYE3 PAIP2B BCL2L1 ELANE SMC4 IRAK3 POLR3H TULP4 H3C10 LDLRAD2 NUTF2 LNPK ARMC3 VPS13B SIPA1 HSP90B1 RNMT PRSS23 NOL12 H1-0 FGFR4 DMP1 IGF2BP2 WWP2 CSKMT DRC2 SLC4A2 ERP27 AKR7A2 SPATA33 SLX4IP ESRRA PTPRJ CCNL1 ADAM11 RAPH1 FAM177A1 CKB GABBR1 RUNX2 AAAS ERICH3 NOTUM CCR5 TSPAN9 MTF1 RAB24 EYA1 PLPP1 ASIC3 CCDC12 CHEK2 LRP6 HOXA5 MINDY1 DEF8 BLK JMJD4 NOP58 CADM1 DCAF16 PSMB7 TRIM31 KAT2B TMX2 KRIT1 KLHL31 SLC4A1 C1QL1 BMP2K ADCY6 STAT5A ADAMTSL3 SERP2 FEN1 BHLHE41 DYSF RHEBL1 ECHDC1 ZCCHC24 GNB2 RFT1 AP1B1 SPG7 FGF11 HOXC8 H2BC4 YDJC CEP97 SPIDR REEP5 NIBAN2 TOR2A ZC3H8 KCNK7 TIMM22 ARHGAP20 ZNF436 HLA-A PPP1R18 MROH9 TMEM208 TET1 WDSUB1 NAALADL1 TNFRSF25 NT5E NFATC1 KATNAL2 NBEAL2 DGKQ SMARCAD1 DEPDC7 MPEG1 ZBTB25 ZNF500 TMEM43 WIPF3 GATAD1 CEP295NL HOXA3 DLX5 CFL1 GALNT1 KLF2 SPDYA MST1 ASXL2 TMEM91 NGRN DOK3 WNT5A SRP54 XKR9 GFOD2 MICB SMG1 AHNAK H2BC11 SCUBE3 CNTF SNX29 SMOC2 RPL27 MTREX CCDC93 HCRTR2 HCN4 ATE1 CHRM4 CSTPP1 TFAP4 RAB26 STX1B LRRC1 KANSL2 TIMP3 DDX59 EIF3H CLHC1 DIP2A ANGPTL7 KCNMA1 HACD3 FBXL14 KLF9 FYCO1 BMP8A KLF11 MTA2 QRICH1 HLA-G RPS27A SLC18B1 ZNF460 MUSK CYP26B1 KANSL1 TEF MS4A6E TRAF7 ZNHIT2 HROB TPX2 LZTFL1 MAPT PPM1D AKAP9 UBXN1 SNX13 SF3B4 SPI1 ADGRD1 DNASE2 ATG7 ERLEC1 METTL16 MTARC2 CASP9 PRSS55 UBE2R2 TNFRSF6B FBLIM1 CBFA2T2 TMEM101 BCL2L11 SRR FCHO2 ASPSCR1 MS4A2 GLIS2 ZNF184 HOXD12 GAS2L1 ZSCAN12 SYCE2 KCNJ1 HOXC12 C1QTNF12 YAP1 FGD3 CLP1 CD109 ZBTB1 KICS2 RANGAP1 HECW2 GALR3 C22orf23 LARP1 TAC4 POP7 H1-2 LAYN MYEOV NFAT5 CELSR3 CLDN7 GZMK LBHD1 LRFN4 SNORC DNALI1 PLCG1 USP31 ZBTB17 HSPB7 FARP2 LMX1B DALRD3 COL2A1 GARRE1 BTN2A2 ZKSCAN5 SERTAD2 H4C3 UMPS SLFNL1 TSC2 IER3 TRMT61A DCPH1 KIF9 PLD6 XRCC3 C1orf226 ADCY9 RFNG CENPP DOCK5 FOXN3 RNASEH2C IBSP HNRNPUL1 PSMB3 ID4 SLC8A1 TRIM13 TMT1A HEBP1 ATP6V0D1 PIEZO1 GNL2 ARL4D ATXN7L1 ADAP1 ACSF2 CCDC157 CXCR1 SLC7A10 WNT4 FAM20A JAG1 ALG12 ELOVL5 NACA MIOX G6PC3 TTC38 LRRC36 PRKCE CCDC116 RALY DDX5 MAML1 AKR1C2 NR1H3 RAPSN HIC1 MST1R ZNF76 FIBIN SPPL2A OSR2 ANP32D TDRD12 MMD DDX41 ANXA11 UBE2E3 CCR10 PTBP1 PIAS2 CIROZ CRELD2 ZFP91 TPCN2 EFEMP2 KCND2 SUGT1 IL6ST SP2 CCRL2 APC ZNRF3 DPP8 ZFP57 FOXS1 FOLH1 GPANK1 GTF2I TLN1 COX4I2 H2BC5 FEZ1 MICOS10 C6orf47 BAZ2A ZFPM1 DLC1 MACF1 ARHGAP27 NSF BMP2 ZDHHC18 ANXA13 B4GALT1 DEFB134 ABCC8 TREX1 WNT16 ARHGAP24 LDLRAD4 PILRA CPEB2 WBP1L YME1L1 TLE3 TIMP4 PROX2 MTMR9 ACTG1 RPL9 CRIP3 PGA5 PARD6A PHF2 CCS RIPOR2 LIMA1 PIAS1 DDX23 MC1R GSPT1 FAM120A SELPLG SDR42E2 NGEF GADD45B PARD3 NDUFAF3 RASA2 TTLL12 KAT5 CXCL11 DNAH10 CKAP5 RPS12 IGDCC4 FAM110D CNMD ZSWIM1 TP53I13 SDHAF3 CDCA2 EHBP1L1 ZBTB7A UTP11 STRN4 ANXA9 ERCC2 SF3A3 CDK5 RIBC2 HOXA10 MRPL28 TSC22D4 GPX1 ABHD15 NBR1 AS3MT KDM1A TRMT61B HORMAD2 B3GNT8 CATSPER4 TTC39A LRRC10B ARHGDIG MEI1 TIGD2 CLIC1 RHCE RNF39 NEK4 RAP1GAP KCTD9 MAEA MYG1 ACO2 DCN ACP2 PPIF DRC12 DUSP4 VMA12 PGM3 IFT20 PTS NRAP COL6A3 NAB2 ZNF268 PYCR1 TMEM218 CFAP119 POLR2A BAG5 INTS11 HSPA1B TMEM87B RND2 TRMT11 ITGB5 SSRP1 FIP1L1 TERB1 PABPC4 RAB18 RPL10A HSPA2 INMT SKAP2 SEPTIN8 VWA1 CHCHD4 ASB13 GPC6 TCP11 DNAJC16 LOC400499 ISYNA1 TUBG2 MYH7B FYB1 TOP1 AXIN2 MPDZ MED19 TRIM38 IL17RD APPL1 SETBP1 NSD1 ADAM12 TMEM106A SHANK3 DDX39B SSR3 PRAM1 NTN1 ASB14 TRMT1 MMP24 EXOC3L2 XRCC1 OR5B21 PLAG1 PSMC3 ITGB8 TRPC4AP ABO KLHL8 SIX6 FLCN HHAT IL12RB1 MMP16 PHLDB3 PERM1 ADH1C PIM3 CCDC170 TARBP2 MORC3 SERPINC1 CDT1 NCKAP1 TRIP6 IP6K1 SENP1 UBE2L3 STUM CCDC117 CTTNBP2NL AQP1 SH3RF3 EPM2A TIPE3 TRMU DHH AXL ARHGDIB SBNO1 HOXD8 NAGLU ZMAT5 PRMT2 APLNR ZNG1A TEAD3 SCAP NAA50 TENT5A CTNNB1 HMGA1 CSRNP2 ABHD6 HLA-F PKD2L1 C16orf86 BBOX1 MSRB2 LHX8 INO80C NT5DC2 ZNF718 CERS2 CST6 SBF1 GNA12 RNF40 XBP1 GNL3 CYP19A1 LCAT PIGC CFL2 C11orf98 CA9 DDX1 LPCAT2 MLX GNA13 HSCB MASP2 PGS1 FANCC LEAP2 RILPL2 CNNM2 PDE12 PPP1CB NR0B2 RHOA SVIL RAF1 HEY1 DPYSL4 ARHGAP31 SNX14 NCF1 MTIF2 RNF227 EDEM2 DOT1L DYNLRB1 MLIP RAB11FIP4 SMAD7 ABCF2 E2F2 NCOA6 UQCC5 DAZAP2 COTL1 TUT1 EXOSC2 MS4A1 H2AC14 AGMO CNOT12 PHF5A RASGRF2 CD300LG ITGA1 MMP14 BICDL1 TACR3 ING3 EPB41L2 CRYZ SMCO3 BAIAP2L1 EGFR E2F1 CLYBL MLH3 IKZF4 CSNK2B PSMA5 MYH9 STIMATE UFSP1 CDK9 MS4A6A RDH16 SNN RANBP10 TAOK1 RTN4 PACSIN3 AKAP7 ZXDC ZNF132 TRIB2 DENND1B IFFO1 SPATA25 SCFD2 PTPRZ1 TNFSF12 PIK3R5 HOOK2 MEOX2 TP53 TCF7L1 INSIG2 ELL HEXIM1 ERGIC2 YPEL4 MAPK10 TSPAN12 BCL7A DHRS7 TRIM32 ARMH3 ANKRD27 P4HTM TNFRSF19 RPA1 MLST8 CLCNKB CDCA5 CEP120 RPP21 ZSCAN9 TBX3 HERC1 ELMO3 PKDCC H4C14 KCNJ13 FADS1 ZNF704 ZNF584 XRCC4 CELSR2 NHERF4 CCDC6 SPATS2L DKK1 FOSB PCIF1 ANKFN1 PKNOX2 OR11A1 TMEM102 SCG3 SLC25A13 KIF25 SLC6A4 ZBTB37 GATA4 RREB1 LACTBL1 FMNL1 SLC22A7 CPED1 ZNF438 TLCD5 QARS1 DIPK1A ZNF827 GPRC5A AMHR2 TGFB2 RGPD8 NOP2 TMEM175 NFIX CPT1A AAGAB GUCY2D ZBTB45 EIF4A1 ITSN1 GFI1 NAA16 FAM171A2 PPP1R35 GUCY2C ERC2 KLHL17 SULT1E1 TYW3 SENP7 MPHOSPH9 ZNF678 FOXK1 TEFM NOS1AP LRRD1 PDIA2 SPATA13 FOXL1 ZBTB40 KCNK4 CCR4 NOA1 TEDC1 APEH CTRC DDX6 HOXA4 LTF RNF123 PPP1R13L DPF2 CIAO2B MPP2 SLC30A10 DUSP5 GPR25 CDK5RAP1 SHBG SF3A2 TASOR RARG PPP2R3C ATXN10 CCR3 CFAP100 UVSSA ZNF805 GCAT ABCE1 DNM3 CCDC88B HOXA9 TRIP11 KCNS2 MANEAL CTU2 SMLR1 NOB1 FAM167A CCDC97 FAM168A PPP1R11 ARPC2 CES3 SLC71A2 CLDN14 OTUD7B ZC2HC1C SEC24D HCAR2 ALPL MKX SOX7 PREPL KREMEN1 RGCC SLC12A9 FBP1 THAP3 EMP2 EIF3E CYP20A1 PITPNB FGFRL1 SMOC1 TP53INP2 MXRA8 PRKD3 CRTC3 FDFT1 HNRNPF HARBI1 INPP5A SSBP4 CYB5D1 ZAN FUBP3 SOCS2 LEKR1 H2BC15 KDM6B MS4A4A BRICD5 WNT2B REST SHISA5 DLST FBXO4 GDF9 COA8 DUS1L DICER1 CASKIN1 TIPARP P3H4 ABT1 CTSF HES7 FAM3C TBX2 ASB16 MRTFA HOXA2 CD164 H4C9 CARF PUM1 GARNL3 IRS2 HIPK1 TNFSF13 TUBGCP6 CENPT FAIM2 N4BP2 DYNC1LI2 TMEM138 PLN ACADVL CDC42 CABP7 DDN WNT5B ZNF713 EPRS1 DBNDD1 MEIOC SEPTIN5 NCR3 GIT1 CCDC34 KLHL21 LGR4 CDHR3 TARDBP REV1 ESR2 XRCC6 DGKH RNF212 MARCHF2 MACC1 NICN1 ZBTB46 BTN3A2 STK11 VGLL4 APOLD1 DCAKD EFNA4 C11orf24 RASSF8 BORCS7 MS4A3 HOXA7 CHAC2 OVOL1 IRX5 TWIST1 EPSTI1 ZNF446 OXCT2 MTERF1 BTN3A3 CREB3 SERP1 SEPTIN11 LETMD1 USP19 FMO2 N4BP2L1 ASPN EPHA8 RHPN2 IL17B RUFY4 CYP2S1 CPEB4 NYAP1 TRAIP NOD2 CYS1 RHOJ ADM2 LACTB2 MEIS1 EML6 SGIP1 TPM1 MTX1 JUP CCDC62 HNRNPR ITIH3 HTRA1 PLEKHM1 STK3 USP48 EN1 DGCR6 ECI1 ZC3H7B SALL1 KIF3C MRPL52 PIAS4 TMEM258 ENKD1 RAB1B SLC66A1 WDR81 CSDC2 FGF2 BMP4 SUN2 NFATC4 UQCRC2 ZNF664 KCNH3 FZD7 ARHGEF11 GLB1 URB1 ARL14EP LSM3 RPAP2 CCR2 DUSP3 INPP5B SLC2A4RG PHF23 TBX15 BCKDHA ADAMTS13 GFAP AIF1 PRKD2 IP6K2 FMO3 THRB DNAH12 DDB2 ARL6IP6 KIAA1549 NSRP1 FGFR2 PLCD3 KPNA3 SELENOP TIMP2 EFR3B RHBDD3 TCTA FAM117B ARMS2 FAM193B PPY THADA BMPER IER2 AAMP DPAGT1 TAX1BP1 SLC39A13 SLC61A1 TPM2 TRIM40 CPNE7 TMEM127 NAE1 GPR62 GPS1 FCF1 FADS2 DCAF1 DDX17 INAVA NAGS TC2N SIK3 SARM1 BPNT1 SNRNP70 PJA2 HOXD4 THEMIS ZNF689 CPE FMN2 VNN2 CACNA1G COQ8A HSD17B13 SFRP4 AXIN1 CCDC43 COX6C GPAT3 AREL1 POLR1H
